Paper: PMC5738693
Source: Rummagene, which extracts columns of genes from supplementary tables. Genes are given as human symbols even where the study used another organism, and not in the table's order.

Column: 12944_2017_641_MOESM1_ESM.docx-0-Gene; 12944_2017_641_MOESM1_ESM.docx-1-Gene
Caption: significance was estimated using Student’s t-test. All computations were performed within the R environment [**1**]  List of primers used for quantitative real-time PCR analyses. Table S4. Quantitative RT PCR analysis of selected genes. (DOCX 18 kb)
Genes (12): HMGCR, HMGCS1, KRAS, MCM2, MCM7, MVD, ORC1, POLA2, PRIM1, RFC3, RRAS, TNFRSF10D

Column: 12944_2017_641_MOESM2_ESM.xls-Figure_3_details-Unnamed_2
Caption: of genes with significant changes in expression after simvastatin, FPP, or GGPP treatment of MiaPaCa-**2**  Table S2. Differentially expressed genes after simvastatin, FPP, or GGPP treatment of MiaPaCa-2 human pancreatic cancer cells. (XLS 1507 kb)
Genes (180): AAMDC, ABLIM1, ADIRF, ADM, ADORA1, ADORA2A, AFAP1L2, AHNAK2, AKR1C4, ANG, APH1B, ASB9, ATOSB, BTG2, CA11, CAMTA1, CAV1, CAVIN2, CCM2L, CCN1, CD55, CDCA7L, CDH10, CDKN1A, CDT1, CHCHD5, CHST4, CKB, CLDN1, CLIC3, COL13A1, COMTD1, COX5B, CREB5, CRIP2, CXCL5, CYSTM1, DDIT4, DEPP1, DNAAF3, DNTTIP1, DRC11, DUSP1, DUSP16, E2F2, EFNB3, EMP3, ENC1, ETV4, EXO1, FEN1, GABARAPL1, GRB7, GSN, H2AC18, H2BC5, HBA2, HMGCR, HMGCS1, HYI, IFIT3, INKA1, INO80C, INSIG1, IQCN, ISG15, ISG20, ITPKA, JOSD2, JUN, JUND, JUP, KCNK5, KCNK6, KLF11, KLF13, KLF2, KLF4, KLF6, KLF9, KLHL24, KRAS, KRT13, KRT15, KRT16, KRT19, L1CAM, LDHD, LFNG, LPXN, LRRC20, LRRC45, LZTS1, MAP1LC3A, MAP2K3, MAPK8IP1, MCM2, MCM7, MCTP1, MGST3, MICAL1, MKNK2, MLKL, MPP2, MSMO1, MTMR11, MTURN, MUC1, MVD, MYL5, NAV1, NEDD8, NFE2L3, NOG, ORC1, PCLAF, PIERCE1, PINK1, PKD1L2, PLAC8, PLP2, PLPP1, PLXNA3, POLA2, POLD4, PPP2R5B, PRIM1, PSD3, PSRC1, PTGES, PTMS, PTRH1, RAB17, RAB40B, RABAC1, RASL10A, RFC3, RHOB, RRAS, RRM2, RTN2, S100A11, S100A13, S100A2, S100A3, S100A6, SDCCAG8, SERF1B, SH3BGRL3, SKP2, SNORC, SQLE, SRGN, STAMBPL1, STC1, SYNGR3, TBC1D2, TBCB, TCTA, TEDC2, TGM2, THEM6, THSD1, TMEM158, TMEM217, TMPO, TNFRSF10D, TNNT1, TP53I3, TP63, TSC22D3, UHRF1, VAT1, WIPI1, XRCC3, YPEL2, YPEL5, ZC3HAV1, ZFP36, ZNF593

Column: 12944_2017_641_MOESM2_ESM.xls-Figure_4_details-Unnamed_2
Genes (103): ATP12A, ATP4A, ATP4B, ATP5F1A, ATP5F1B, ATP5F1C, ATP5F1D, ATP5MC1, ATP5MC2, ATP5MC3, ATP5ME, ATP5MF, ATP5MG, ATP5PB, ATP5PD, ATP5PF, ATP5PO, ATP6AP1, ATP6V0A1, ATP6V0A2, ATP6V0A4, ATP6V0B, ATP6V0C, ATP6V0D1, ATP6V0E1, ATP6V0E2, ATP6V1A, ATP6V1B1, ATP6V1B2, ATP6V1C1, ATP6V1C2, ATP6V1D, ATP6V1E1, ATP6V1E2, ATP6V1F, ATP6V1G1, ATP6V1G2, ATP6V1G3, ATP6V1H, COX10, COX11, COX17, COX4I1, COX5A, COX5B, COX6A1, COX6B1, COX6B2, COX6C, COX7A1, COX7A2, COX7B, COX7C, COX8A, COX8C, COXFA4, CYC1, LHPP, NDUFA1, NDUFA10, NDUFA11, NDUFA12, NDUFA13, NDUFA3, NDUFA5, NDUFA7, NDUFA8, NDUFA9, NDUFAB1, NDUFB1, NDUFB10, NDUFB11, NDUFB2, NDUFB3, NDUFB4, NDUFB5, NDUFB6, NDUFB7, NDUFB8, NDUFC1, NDUFS2, NDUFS3, NDUFS4, NDUFS5, NDUFS7, NDUFS8, NDUFV1, NDUFV2, NDUFV3, PPA1, PPA2, SDHA, SDHB, SDHC, SDHD, TCIRG1, UQCR10, UQCRB, UQCRC1, UQCRC2, UQCRFS1, UQCRH, UQCRQ

Column: 12944_2017_641_MOESM2_ESM.xls-Simva_vs_Control-Unnamed_2
Genes (161): AAMDC, ABLIM1, ADIRF, ADM, ADORA1, ADORA2A, AFAP1L2, AHNAK2, AKR1C4, ANG, APH1B, ASB9, ATOSB, BTG2, CA11, CAMTA1, CCM2L, CCN1, CD55, CDCA7L, CDH10, CDKN1A, CDT1, CHST4, CKB, CLDN1, CLIC3, COL13A1, CREB5, CRIP2, CXCL5, DDIT4, DEPP1, DNAAF3, DNTTIP1, DRC11, DUSP1, DUSP16, E2F2, EFNB3, EMP3, ENC1, ETV4, EXO1, FEN1, GABARAPL1, GRB7, GSN, H2AC18, H2BC5, HBA2, HMGCR, HMGCS1, HYI, IFIT3, INKA1, INO80C, INSIG1, IQCN, ITPKA, JUN, JUND, JUP, KCNK5, KCNK6, KLF11, KLF13, KLF2, KLF4, KLF6, KLF9, KLHL24, KRAS, KRT13, KRT15, KRT16, KRT19, L1CAM, LDHD, LFNG, LPXN, LRRC20, LRRC45, LZTS1, MAP1LC3A, MAP2K3, MAPK8IP1, MCM2, MCM7, MCTP1, MGST3, MICAL1, MKNK2, MLKL, MPP2, MSMO1, MTMR11, MTURN, MUC1, MVD, MYL5, NAV1, NFE2L3, NOG, ORC1, PCLAF, PINK1, PKD1L2, PLAC8, PLPP1, PLXNA3, POLA2, POLD4, PPP2R5B, PRIM1, PSD3, PSRC1, PTGES, PTRH1, RAB17, RAB40B, RABAC1, RASL10A, RFC3, RHOB, RRAS, RRM2, RTN2, S100A11, S100A13, S100A3, S100A6, SDCCAG8, SKP2, SNORC, SQLE, SRGN, STAMBPL1, SYNGR3, TBC1D2, TCTA, TEDC2, TGM2, THEM6, THSD1, TMEM158, TMEM217, TMPO, TNFRSF10D, TNNT1, TP53I3, TP63, TSC22D3, UHRF1, VAT1, WIPI1, XRCC3, YPEL2, YPEL5, ZC3HAV1, ZFP36

Column: 12944_2017_641_MOESM2_ESM.xls-FPP_vs_Control-Unnamed_2
Genes (58): AAMDC, ADM, AFAP1L2, CAV1, CAVIN2, CCM2L, CCN1, CD55, CDH10, CDKN1A, CHCHD5, CHST4, CKB, COMTD1, COX5B, CRIP2, CYSTM1, DEPP1, DRC11, EMP3, H2AC18, HBA2, INKA1, INO80C, ISG15, ISG20, JOSD2, KLF13, KRT13, LRRC20, MAP1LC3A, MAPK8IP1, MGST3, NEDD8, NFE2L3, PIERCE1, PLP2, POLD4, PPP2R5B, PTGES, PTMS, PTRH1, RAB17, RABAC1, RHOB, S100A11, S100A13, S100A2, S100A3, SERF1B, SH3BGRL3, SNORC, STC1, TBCB, TMEM217, TMPO, TSC22D3, ZNF593
